Paper: PMC11208586
Source: Rummagene, which extracts columns of genes from supplementary tables. Genes are given as human symbols even where the study used another organism, and not in the table's order.

Column: 41467_2024_49745_MOESM7_ESM.xlsx-Fig_1d-Venn_diagram_showing_overlapping_of_genes_under_indicated_conditions
Genes (533): MMP3, IRAK3, FBXO28, TPBG, TEX14, SERPINB4, NAMPT, APCDD1L, CXCL6, SLC22A4, GDF15, MMP14, SERPINE2, PODXL, IRGQ, RBM20, RPE65, OSTN, TTC29, FBXL13, MCL1, SLC9C1, XKRX, CHST11, CDC50A, ATF3, TPK1, PLOD2, FHOD3, SLC44A5, CDKN2B, SAT1, SPHK1, STEAP1, SGCG, CYBA, PTPN3, SP140, NDUFAF7, AK4, HSPE1, GCH1, CD58, LRRC17, ZNF792, RAB3D, COL22A1, ICAM1, PFDN2, DCBLD2, SRPX, CSMD2, KHDRBS3, DIO2, RAB38, ADGRE5, CD274, CXCL8, DUSP4, CLMB, LNPEP, PSAP, KYNU, GK, SLC35F3, NT5E, IL1B, TAF4B, NRIP3, COMMD5, AMPD3, WLS, HSPA5, GLCE, SLC30A4, BTN2A2, CLDN1, ITPRIPL2, ADGRL4, CD69, UBALD2, ANPEP, MMP16, ZBTB21, ZNF385D, RAC2, CD68, HIVEP2, PPP2R2A, ESM1, SPRY4, IL6, PDE7B, CLGN, PITPNC1, PKIA, PTPRN, CTSL, IGF2, DOCK4, APLP1, PGM2L1, MAML3, FKBP1A, SLC25A37, WNT7B, NBPF26, NFKBIA, MAFF, SNCA, PRKD3, SRPK1, SLC16A1, SERPINI1, ABTB3, SCG5, TAF13, STC1, FER1L6, INHBA, JAG1, SMAD7, EDEM3, CADPS, TMEM132A, THBD, KDM7A, MME, CORO2B, AKAP12, PREX1, CSRNP1, RSL24D1, PRKG2, MMP1, CST4, TRAF1, SLC26A8, MAPK13, TNFAIP3, PROCR, NFKBIZ, SLC9A7, MEDAG, EGR3, PDLIM4, TRIB1, ASB2, NAV3, SPRY2, TXNIP, SERPINB8, GFPT2, SLC35F2, SLC16A3, BMP2, VWA5A, GALNT4, CXCL2, NINJ1, PSMD2, LIPG, PCNX1, KCNJ15, RNF149, CD9, TSGA10, ANKRD42, BIRC3, TIE1, ZC3H12C, DGAT2, SLC6A15, CYP26B1, TNFRSF10B, LRRC15, SLC11A2, EPB41L3, ZNF432, TREM1, SLC4A8, TNFRSF10D, ARHGAP6, ABCG1, NEK10, IFNE, DUSP1, SMTN, OSGIN2, GAREM1, RPGR, ANK3, ABCA13, ENTPD7, IL1A, ANOS1, LRFN5, AKR1B1, PLAUR, DACH2, ERCC1, RASD1, IRAK2, ANTXR2, ATP6V1B2, ZC3H12A, SPRED1, SDE2, MROH9, DCBLD1, LCE2C, P2RX5, TMEM132B, PPIF, CTSS, LCE2A, NDP, ARSG, ITGA5, LPXN, AHR, RASSF8, GNPNAT1, RFX3, IL36R, FXYD5, C3orf52, TM4SF1, E2F7, MIPOL1, GSTO1, USP3, TAGLN3, ATP8B4, CDKN1A, HES1, RIPK2, MED12L, FUT8, PDZD8, ERRFI1, ITGA2, SLC16A6, ACVRL1, PANX1, TENM1, WNT5A, HBEGF, FAM110B, TFRC, OLAH, QPCT, BMP6, MTHFD2L, SEMA7A, BIRC2, ATP6V0B, GLA, PLEK2, CXCL5, HEPHL1, NRG1, TMEM154, LCE1F, MLLT11, BCAP31, TLL2, MICA, EYS, ARID3B, KIF21B, PCDH9, COL21A1, P4HA2, SLC31A1, MMP10, ENC1, IL18R1, VEGFA, LYPLA1, CCL3, LIF, MMP12, FZD8, ODC1, BBS2, TMCC3, SARAF, ZNF438, PTGS2, IFNGR1, KCNG1, CSF2, CACHD1, MAP7, KCNIP4, ARHGAP26, ATP6V0C, ATP2B1, ACP3, CST1, TG, FGF14, SERPINB7, SLC43A3, SVIP, VEGFC, CEMIP2, ATP8A1, C2CD2L, ANKRD36C, XIRP2, POC1B, FOXQ1, EFL1, MLKL, CDK17, LAMC2, ENTREP3, OTUB2, HMGA2, POC1B-GALNT4, CYP2S1, RFX8, TSPAN13, PNPLA8, ZSWIM5, GCSAM, CCL20, SMOC1, FJX1, TGIF1, ZNF841, DCC, IER3, MT2A, ITGB1, ELOVL4, CXCL3, SERPINB10, ADAM12, SERPINB2, EREG, TMX4, L1CAM, MYOZ2, ASPHD1, ANKRD36B, LRRC8C, IL13RA2, APMAP, MT1X, SLCO4A1, VLDLR, PI3, B3GNT2, C3, TMEM156, NRK, CHST2, CD82, HAS2, REDIC1, ABCA1, CSKMT, PTPN12, GDNF, S100A16, USP53, SQOR, SLC39A14, ANKRD36, NETO1, TNC, PDE4D, CSF3, CFAP54, F2R, ARRDC4, ROBO4, SH2B3, SYPL1, PROSER2, CRYL1, RGS4, RPS6KA3, TARS1, RRAD, IVL, ABCA3, GLIS3, GJA1, SMG8, TNFSF15, PHKA1, IGFBP3, TMEM41A, CDCP1, ZNF804A, SEMA6D, F2RL1, EHF, BCL2A1, OSMR, IL33, GALNT6, CHD7, IL11, SERPINA9, PRDM1, AREG, PRSS3, CD163L1, PPARGC1A, SLC20A1, PLAU, MAP1LC3B, DUSP6, PIK3C2G, MYO1D, UPP1, PPM1H, PALM2AKAP2, CST3, ARHGAP25, CACNA2D3, SRPX2, COLEC10, CSGALNACT2, LTBP2, KBTBD8, SLC18B1, CMAS, ARHGAP24, MACROD2, CD36, NPC1, PMAIP1, FLRT3, PELI1, TNIP3, SLC4A7, SDF2, CCDC15, SF3B6, TCIM, TIPARP, CLDN12, WDFY2, IL1RAPL1, CLEC2D, PNP, SLC1A3, USP25, MARS2, RGS3, TRPV2, KITLG, PDE3A, DUSP5, OGFRL1, ATP1B1, TNIP1, COL19A1, BSG, HIF1A, WDR49, RRP12, DEDD2, ENO2, TNFSF8, DNER, MRGPRX3, IGSF8, GPR68, SUSD6, ADAM19, RRM2B, ITGB3, HTR7, STEAP3, ZNF697, BRINP3, TSPAN14, ANGPTL4, DCDC2C, NR4A3, FERMT1, GABRA2, NOMO2, IL31RA, SLC22A15, TFPI2, C2CD2, ATP13A3, SOCS3, THRB, PIM2, INS-IGF2, KCTD8, FLT1, PLOD1, KIAA1549L, MCTP1, SERPINE1, SMOX, HEY1, TMEM50A, TGM2, HK2, CXCL1, NUMB, XDH, DYRK3, TIMP1, LEPROTL1, SYN1, FGF2, RNF128, POU2F2, NUDT6, CNIH3, TRIM55, RAB31, ADGRE3, NTSR1, RP1, PLAT, CXADR, CTSB, ANGPT2, BPGM, NTNG1

Column: 41467_2024_49745_MOESM7_ESM.xlsx-Fig_1d-Unnamed_1
Genes (235): SHMT2, CNTNAP1, DNAJC10, MMP1, CLDN11, PRDX1, EHD2, LBH, IRAK1, CEMIP, HIP1, TMPO, DRAP1, FADS3, PDE1C, CYB5R3, ACTG2, TOR1B, TMEM132A, IL6, CTSS, SYT11, MMP3, FLRT3, CLIP3, ATP13A3, PTPN3, DZIP3, CIRBP, EEPD1, MCM4, SH3BGRL3, SLC35B2, PDGFD, PDLIM4, LOXL1, SLC1A3, ZDHHC21, DYNC1LI1, SNX33, STC2, CLEC11A, ST6GALNAC3, TSR1, CSPG4, SDF2, COL16A1, LRRC15, TSPAN16, NTN4, ITPRIPL2, RGS3, ARG2, VASN, PLAUR, MFGE8, SPOCD1, VPS4A, PRKG2, CXCL8, ANKRD13A, GDI1, LMNB2, CALM3, PI3, MYO1D, CHRM2, SLC25A43, LMOD1, ABCC3, ART3, PSMB6, LIX1L, LIN7C, COLEC12, PIK3C2G, C1R, NOMO2, HSPG2, CHST2, PITPNM1, LDOC1, PTGS1, TNFRSF1B, RTL6, CNKSR3, CTSC, NRK, ADGRE3, GRIA4, PDE3A, HBEGF, UHMK1, AMMECR1L, SOCS3, IGFBP3, SERPINB2, IGFBP5, PVR, SQOR, ACTG1, GAS6, CTSZ, ADM, CALM1, TAGLN, MED1, IRAG1, CXCL6, CXCL5, PTMS, IL1A, CSF3, LCE2C, AURKAIP1, SAMD12, XRCC6, FGFRL1, EHD4, CACNA1A, ESM1, RTN3, EHBP1L1, GPS1, MMP12, MELK, CXCL3, PDZRN3, THBD, GRIK2, RRBP1, CHCHD2, GREM2, CCDC80, QPCT, ANPEP, KCTD3, CSK, CXCL2, ARF6, PPP1R3C, NUCLEOLIN, DENND3, CCL20, LOC728392, SLC7A2, RALGPS2, HK2, SGCB, CST1, ICMT, HYPK, ENO2, FGF2, PLPP3, TPX2, PRRC2A, ARNT2, CPT1A, MYADM, VAT1, LTBP4, APEH, METTL3, CAVIN1, MYO1C, MVP, LIF, HEPHL1, C3, LPAR1, TGOLN2, PID1, C9orf78, RAB11A, IL1B, FXYD5, MKI67, PPP1CA, RPS6KA2, DCN, KMT2D, KCNJ2, SOX11, COL14A1, STUB1, RAB3D, PCBP1, ENTREP3, S100A6, TFE3, PHLDA1, PREX1, IL11, PLIN2, HRH1, CXCL1, DNER, OAT, GK, HMGA1, G6PD, CCDC71L, SCN9A, ODC1, PTGS2, PLCB3, AGTPBP1, WDR1, LAMA5, SLC25A5, NIPAL3, CSF2, PURB, FURIN, PKN1, YKT6, FSCN1, CYP1B1, MMP10, EZR, TOP6BL, MXRA5, L1CAM, BMP6, NUDT6, AHNAK2, TAGLN2, AP2M1, HEG1, FBLN1, CSMD2, PRMT1, CYP26B1, TUBB3

Column: 41467_2024_49745_MOESM7_ESM.xlsx-Fig_1d-Unnamed_2
Genes (404): KCNN2, INHBA, SMC4, CKB, TMOD2, EDEM3, HAS2, PLCL1, SLU7, SCUBE3, ESM1, DIO2, KCNJ2, DZIP1, GK, BIN1, MAP9, CACNA2D1, FER1L6, CD44, PDGFRB, EML1, IL1B, OSMR, OBSCN, PCNX1, HSD17B4, FOXF1, CTSS, ACSL4, HLTF, DNM1, RFX3, GPR68, PHTF2, ARMCX2, TMBIM6, ZNF217, HEPHL1, MID1, COL4A6, MELK, CORO7, TGOLN2, WLS, FBN2, ART3, SYT11, ROR2, ACAA2, POGLUT3, PDIA4, PTGS1, EPB41L5, MUSK, H1-5, CXCL5, CFH, TLCD4, MTMR4, DUSP6, NT5E, C1R, ERLIN2, HK2, TGFBI, VCAN, PELI2, NIN, ANGPTL2, BMP6, MFGE8, AKAP12, GREM1, RFTN2, CST1, EPB41L2, SLC71A2, THBS1, POU2F2, MAGT1, IGFBP5, MYBL1, ERAP2, CD36, FKBP14, EDIL3, PDIA6, KCND2, SLC2A10, COLEC12, FGF2, NEK10, ERLEC1, LRRC15, CHST2, UHMK1, THSD4, DHCR24, TNFSF15, BPGM, CXCL1, NEMP1, NTF3, SLC9A6, SOBP, GRIA4, PANX1, TWSG1, IGFBP4, SKIL, DNAJC10, CXCL8, FOXQ1, OXR1, LARS1, INS-IGF2, DNER, MMP3, CLDN11, MMP2, VWA5A, FSTL1, SRBD1, COL4A5, FADS2, TBX5, APAF1, PSMA4, BMP2, IMPACT, PRKG2, COLEC10, ARHGAP28, HOXB3, CYP26B1, ATP13A3, ITPRIPL2, NDUFAF7, TMX4, ELOVL4, EIF4EBP2, PDLIM1, ABHD17C, ABCC3, PTGS2, DGKE, GAS6, TENM1, WNT5A, GLIS3, CFAP54, ARHGEF40, ITGB5, GYG2, IARS2, STAMBPL1, BDKRB2, HSPA5, UTP14C, PPARA, FZD7, ANPEP, TNFRSF19, F2R, HSP90B1, RAD50, UST, HEG1, GJA1, TMEM9B, LNX1, RAPGEF4, ANTXR1, LTBP4, TRAPPC11, C6orf62, UACA, ENC1, NXN, DHX29, NEK9, LMOD1, TPM3, ARHGAP25, PCBP3, SGCE, EFEMP2, MRC2, VEGFC, GABRA2, OGFRL1, TBX2, SNCA, NXPE3, ARSG, ADAM10, SLC20A1, CPT1A, SGCB, SEMA6D, RECK, MYLK, EPRS1, TMEFF2, LRRC32, FAT3, FBLN1, ITGA8, IL11, GREM2, SPATA6, TOX, TMEM132B, NUDT6, MMP12, CXCL3, CASP3, RGS5, VEGFA, MLEC, JCAD, USP53, COL1A2, MLPH, COL6A3, IGF2, BTN2A2, LMO7, CSF2, MAP1B, POLI, MAP2K5, WNT16, OSTC, SLC4A7, F2RL1, SLC44A5, ARNT2, ABCC4, ADAMTS5, NTN4, VASN, KTN1, OLFML2A, TRAM1, PIK3IP1, C1S, COL12A1, NFIX, ARHGEF10L, LYPLAL1, ZDHHC21, EHF, COL5A2, GDNF, CXCL6, CENPE, STOM, PRIM2, CENPF, CHRM2, ASPM, SERPINA9, GAREM1, PHTF1, SQOR, SPON2, LPAR1, FHL1, THRB, EEPD1, COL19A1, TMTC3, PAPPA, PDZRN3, CLIP3, SMARCA5, SLC39A8, CCDC102B, RIPOR3, CEP112, FGF7, NUCKS1, IVNS1ABP, LBH, UFL1, COL4A2, ADAMTS19, CNTLN, COL6A2, DEK, ARPC3, CCDC7, DPYSL2, CRISPLD2, HIP1, PLOD2, BBS2, MMP14, NID2, PLAT, SHOC1, HECA, TREM1, TAGLN2, NINL, PCDH18, KPNB1, DCN, DYNC2LI1, SLX4IP, TOP2A, SMARCA1, LMAN1, IRF2BPL, NUCLEOLIN, ADD3, STAU2, CROT, RTF1, ST3GAL5, QPCT, RASA1, ITGA11, KANK2, TCEAL9, CEMIP, SLC16A6, ANLN, CUL7, SLC7A14, MGMT, TADA3, LTBP2, BICC1, PDE5A, NRG1, MANEA, MANF, RBPJ, PDE1C, ANKRD36C, NBEAL1, TNFRSF11B, PSMD10, TRMT1L, DPYSL3, CSGALNACT1, TRPS1, IRAK3, CDCP1, MAP7, RALGPS1, NCKAP5, KCNJ15, ATP6AP2, MMP10, JUP, LCE2C, ANKRD36, PHF21A, JAZF1, SORT1, DENND2A, ZNF160, COL3A1, SEC62, PTPN3, TERF2IP, P4HA2, MXRA5, COL14A1, PDE3A, ACAD8, PREX1, CXCL10, STAT6, PBXIP1, LOC728392, GRK5, ACVRL1, PRKD3, MKI67, PDGFRA, TCEAL8, TPCN1, LARP7, TUBA1A, HSPA13, ETV1, GLI2, SLC4A4, ANKRD36B, CPD, FRY, MINDY4, TMEM132A, SLC7A2, PDGFD, SETD7, NPHP3, CST4, CAMK1D

Column: 41467_2024_49745_MOESM7_ESM.xlsx-Fig_1g-Pearson_correlation_of_10_MTC-regulated_genes_between_differences_in_chromatin_contact_numbers_and_alterations_in_nascent_transcription; 41467_2024_49745_MOESM7_ESM.xlsx-Supplementary_Fig_2f-Heatmap_showing_relative_expression_of_10_MTC-regulated_genes_under_indicated_conditions
Genes (10): IL11, CHST2, CXCL8, ANPEP, MMP3, CXCL3, IL1B, QPCT, HK2, PTGS2

Column: 41467_2024_49745_MOESM7_ESM.xlsx-Supplementary_Fig_1g-Supplementary_Fig_1g
Genes (5): GK, HK2, PTGS2, PDE3A, ANPEP
